Source: Rummagene, which extracts columns of genes from supplementary tables. Genes are given as human symbols even where the study used another organism, and not in the table's order.

Genes (21): CD14, CXCL10, CXCL11, CXCL2, CXCL8, CXCL9, FOSL1, GADD45B, GAPDH, IL10, IL12B, IL1A, IL1B, IL1R1, IL22, ISG15, MAPK9, OSM, PLA2G4E, SIGLEC1, SOCS3
Column: main.nxml--Gene; mmc2.docx-0-Target_Gene

Genes (121): AAMP, ACE, ACOD1, ACOT12, ACTG1, ADGRE1, ADORA1, AEBP1, AMY1A, ANXA3, APELA, APOA1, APOA2, APOC3, AQP10, AQP7, AQP8, ASAH2, AWAT2, BCL2L1, BEX4, BHMT, BHMT2, BPIFB3, BTN1A1, CCDC183, CCNO, CD14, CD19, CDH16, CEMIP, CLDN8, CXCL10, CXCL11, CXCL2, CXCL8, CXCL9, DIO3, DMGDH, DSC1, DUOXA2, DUSP9, EDA, ENPP7, ETNK2, F10, FOSL1, FRMD1, FSTL4, G6PC1, GADD45B, GCGR, HCAR2, HSD17B2, HSH2D, IDO1, IFNG, IFNL3, IL10, IL11, IL12B, IL18, IL1A, IL1B, IL1R1, IL22, IL6, INHA, INS, ISG15, ITIH1, KCNJ12, KCNJ13, LECT2, LGR6, LRP2, MAPK9, MELTF, MMP20, MUC4, MYBPC3, NOTUM, NOX1, NR1I3, NUPR1, OSM, PCK1, PDIA2, PDZK1, PIWIL2, PLA2G4E, PPFIA4, PRAP1, RHCG, RTP3, S100A12, S100A2, S100A9, SDR16C5, SERPINB2, SFN, SIGLEC1, SLC30A2, SLC5A12, SLC7A8, SOCS3, SPATC1, SULT1E1, TACSTD2, TARS3, TFF1, THAP8, TIMP1, TLR4, TMEM37, TNF, TNFAIP6, TRAF1, VNN1, XAF1, ZBBX
Column: mmc2.docx-1-Gene_symbol

Paper: PMC7125762
